Paper: PMC9767930 (part 4 of 6)
Source: Rummagene, which extracts columns of genes from supplementary tables. Genes are given as human symbols even where the study used another organism, and not in the table's order.

Column: 41398_2022_2279_MOESM2_ESM.xlsx-CBO_D200vs150-Unnamed_2; 41398_2022_2279_MOESM2_ESM.xlsx-CBO_D200vs150-Unnamed_3
Caption: Supplementary table 1
Genes (408): A4GALT, ABHD4, ABO, ACOX2, ACSF2, ACTA1, ACTN2, ACTN3, ADAM33, ADHFE1, ADPRHL1, ADSS1, AFAP1L1, AGBL1, AIFM3, ALDH1A2, ALPK3, ANK1, ANKRD18B, ANXA11, APOBEC2, APOE, AQP4, ARHGAP10, ARHGAP31, ARHGAP36, ARSI, ASPM, ATP13A4, ATP1B4, ATP2A1, AURKB, B3GNT9, BEST3, BLM, BORA, BRCA2, C18orf54, CA2, CAPN3, CASQ1, CAVIN1, CAVIN4, CCDC69, CCL2, CCN1, CCNA2, CCNB2, CD300E, CD38, CD79B, CDC20, CDC25C, CDCA2, CDK1, CENPE, CEP55, CFAP100, CFAP276, CGNL1, CHCHD10, CHRNA1, CHRNA5, CHRNG, CHST5, CILP, CIMIP2A, CKM, CKMT2, CLDN10, CLDN19, CLIC2, CLIC6, CLU, CLXN, COL16A1, COL1A1, COL2A1, COPZ2, CORO6, CP, CPED1, CPVL, CRYGS, CSRP3, CST3, CTSH, CXCL14, CYP27A1, CYP2J2, CYP4F8, DBI, DCC, DDIT4L, DEPDC1, DEPDC1B, DEPTOR, DES, DIO2, DMRT3, DOK7, DTL, DYSF, ECT2, EGFR, EGR2, EHBP1L1, EHD4, ELN, ENO3, EPAS1, EPHX1, EYA4, F5, FAM78A, FBN1, FBP2, FBXL22, FBXO40, FBXO43, FCN1, FGFBP3, FHL3, FIGNL2, FLNC, FLVCR2, FOLR1, FUS, GABRP, GASK1A, GFAP, GLT8D2, GMPR, GNA14, GOLGA6L2, GPAT3, GPD1, GPNMB, GPRC5A, GPX3, GPX7, GRAMD2B, GREM1, GSTT2B, GXYLT2, H2AC12, H2AC4, H4C9, HELLS, HEPACAM, HES4, HHLA1, HHLA2, HJURP, HJV, HKDC1, HMGA2, HMMR, HMOX1, HNRNPH3, HOPX, HOXB9, HSPB7, HSPB8, HTRA1, ICAM1, IFIH1, IFIT3, IGDCC3, IGF2BP1, IGFBP6, IGFBP7, IL1R1, IL4R, IP6K3, ISLR, ISM2, ITGA7, ITGB1BP2, ITGB5, ITPKB, ITPRID1, KANK1, KCNJ15, KIAA0040, KIF20A, KLF15, KLHL31, KLHL41, LARGE2, LAYN, LDB3, LGALS1, LGALS3, LIN28A, LIN28B, LMO2, LMOD3, LRRC32, LRRC39, LRRC69, LRRK1, LRRN4CL, LST1, MAP1LC3C, MAP3K7CL, MC2R, MEOX2, MFAP4, MINAR2, MKI67, MMP14, MRAP2, MRLN, MRO, MS4A2, MS4A6A, MSMO1, MSRB3, MT1E, MT2A, MUC16, MUC3A, MXRA5, MYADML2, MYBPC1, MYBPC2, MYH14, MYH2, MYH3, MYH7, MYL5, MYOM1, MYOM2, MYOM3, MYOZ1, MYPN, NCAPG, NDRG2, NEB, NEUROD4, NEUROG3, NFATC1, NHLH1, NLRC5, NMRK2, NOS3, NPNT, NQO1, NR1D1, NRAP, NRARP, NWD1, OAS3, OLFML1, OLFML2B, OLIG1, OLIG3, OR2C3, OR51E2, OR52I1, OR7A5, OSGIN1, OTX2, P2RX6, P3H2, PARM1, PCSK5, PDLIM1, PDLIM4, PHETA2, PHYHD1, PIP5K1B, PLA2G2D, PLA2G3, PLAAT4, PLAG1, PLEKHB1, PLPP7, POTEC, POU2AF1, PPIC, PPM1N, PRND, PROB1, PRR36, PRRG3, PRRX1, PRTG, PSMB8, PTGDS, PTGES3L-AARSD1, PTGS1, PWWP3B, PYGM, PZP, RAB29, RASSF3, RBM24, RGL3, RNF144B, RORC, RPS6KA6, RRAD, RTKN2, RUNX1, RUNX3, RYR1, S100A1, S100B, SACK1D, SAG, SALL4, SAMD9L, SCGB3A2, SCGN, SCN4A, SERPINE1, SERPINF1, SGCD, SH3RF2, SHOC1, SINHCAF, SLC13A4, SLC25A18, SLC2A12, SLC2A4, SLC39A12, SLC40A1, SLC43A1, SLC4A5, SLC7A3, SLC7A8, SLCO1C1, SLN, SNAI1, SNAI2, SNTB1, SOX3, SPAG8, SPATS2L, SQOR, SQSTM1, SRL, SRPK3, SRPX, SRXN1, STAC3, STARD4, STBD1, STEAP3, STING1, STRIP2, SYNC, SYNM, SYNPO2, SYNPO2L, SYPL2, SYTL3, TBC1D3, TBX15, TCEA3, TCF21, TENT5C, TEX101, TGFB3, THNSL2, THSD4, TICRR, TMCO4, TMEM119, TMEM52, TMEM97, TMOD1, TMT1A, TMT1B, TNFRSF12A, TNFRSF1B, TNNC1, TNNC2, TNNT1, TPM1, TPM2, TPPP3, TRABD2A, TRAPPC3L, TRH, TRIM47, TRIM54, TRIM72, TRPV4, TSLIG3B, TTK, TUBA4A, TXLNB, UAP1L1, UBTD1, USP18, VAMP8, VSTM4, WFIKKN2, WIF1, WNT11, XIRP1, YBX3, ZCCHC24, ZNF106, ZNF492

Column: 41398_2022_2279_MOESM2_ESM.xlsx-MGO_D40vs18-Unnamed_1
Caption: Supplementary table 1
Genes (1231): AASS, ABCA4, ABCA5, ABCB1, ABCB4, ABCC2, ABCG1, ABHD2, ABI3BP, ABLIM2, ABLIM3, ABTB2, ABTB3, ACKR3, ACSF2, ACSL1, ACSL6, ACTA1, ACTC1, ACTL6B, ADAM11, ADAMTS15, ADAMTS17, ADAMTS18, ADCY1, ADCY5, ADCY8, ADCY9, ADCYAP1R1, ADGB, ADGRB1, ADGRG2, ADGRL4, ADRA2A, ADRA2B, AFAP1L1, AFAP1L2, AFF2, AGAP2, AHSG, AIF1L, AIFM3, AJAP1, AK7, AKAP14, AKR1C2, ALDH1A1, ALDOA, ALDOC, ALOX15, ALPK3, ALPL, AMER2, ANKDD1B, ANKRD24, ANKRD34A, ANKRD34B, ANKRD37, ANKRD66, ANKS1B, ANXA4, AOPEP, APBA1, APOA1, APOB, APOL4, AQP1, ARFGEF3, ARHGAP10, ARHGEF35, ARHGEF39, ARMC3, ARPP21, ARRDC4, ARSL, ASIC2, ASIC4, ASPN, ASXL3, ATP11C, ATP13A5, ATP1B2, ATP2B2, ATP6V1C2, ATP6V1G2, ATP8A2, ATXN1, AURKB, B3GALT1, B3GAT2, B4GALNT1, BAIAP3, BARD1, BARHL1, BBC3, BCAR3, BCAS1, BCAS4, BCL11B, BCL6B, BEGAIN, BEND3, BEX2, BEX5, BHLHE40, BICDL1, BLM, BLNK, BORA, BRINP1, BRINP3, BTC, C11orf87, C16orf82, C18orf54, C19orf84, C1QL1, C1QL4, C1QTNF5, C1S, C1orf94, C2CD2L, C2orf80, C4B, C5AR1, C6orf141, C7, C7orf57, C8orf34, CA12, CA2, CA3, CA4, CABCOCO1, CACNA1B, CACNA1I, CACNA2D4, CACNB2, CACNG8, CADM3, CALB2, CALN1, CALY, CAMK1D, CAMK2B, CAMK2N2, CAMK4, CAPN3, CAPN6, CAPSL, CATIP, CBFA2T3, CBLN2, CBX2, CCDC150, CCDC152, CCDC170, CCDC190, CCDC60, CCDC9B, CCKAR, CCN3, CCNA1, CCNE2, CCNJ, CCNJL, CCPG1, CD164L2, CD302, CD44, CD55, CD74, CD93, CDC25A, CDC6, CDCA2, CDCA5, CDCA8, CDH12, CDH13, CDH2, CDH20, CDH22, CDH5, CDH6, CDHR1, CDHR4, CDHR5, CDK5R1, CDKN1A, CDR2, CDS1, CELF4, CELF6, CEMIP2, CENPN, CENPU, CENPW, CFAP100, CFAP107, CFAP144, CFAP157, CFAP161, CFAP263, CFAP276, CFAP299, CFAP45, CFAP52, CFAP73, CFAP74, CFAP90, CFAP95, CFAP96, CFAP99, CFI, CGAS, CGNL1, CHAF1A, CHD5, CHD9NB, CHEK1, CHGA, CHL1, CHPF, CHRAC1, CHRM3, CHST11, CHST9, CIB1, CIBAR2, CIMAP1B, CIMAP3, CIMIP1, CIMIP2B, CIMIP5, CIMIP6, CIP2A, CKMT1A, CKMT1B, CLDN19, CLDN2, CLDN23, CLDN5, CLEC18C, CLIC6, CLN6, CLSPN, CLSTN2, CLVS2, CLXN, CLYBL, CMTM3, CNTN2, CNTNAP3, CNTNAP3B, CNTNAP4, COBLL1, COL11A1, COL12A1, COL14A1, COL21A1, COL22A1, COL24A1, COL4A3, COL4A6, COL7A1, CORIN, CORO2B, COXFA4L2, CP, CPA4, CPEB1, CPEB2, CPLX2, CPNE5, CPS1, CPXM2, CREBRF, CRH, CRLF1, CROCC2, CROT, CRYAB, CSMD1, CSMD2, CTBS, CTIF, CTSZ, CTXND1, CUBN, CXCL14, CXCL16, CYBA, CYP26B1, CYYR1, DAAM2, DAW1, DBF4B, DCAF12L1, DCDC2, DCX, DDAH1, DDIAS, DDIT4L, DDN, DDX25, DDX60L, DEPDC1B, DGCR6, DGKE, DHRS3, DIPK1C, DIRAS2, DISP2, DKK2, DKK3, DLEC1, DLGAP3, DLK1, DLL1, DMBX1, DMD, DMRTA1, DNAAF1, DNAH12, DNAH3, DNAH5, DNAH6, DNAH9, DNAI2, DNAI3, DNAJC6, DNHD1, DNM3, DOCK3, DOCK4, DOK3, DOK5, DOK6, DPP6, DPPA2, DPPA4, DRC1, DRC12, DRD1, DSC2, DSCAM, DSCAML1, DSCC1, DTL, DYNLT5, E2F1, ECEL1, ECM2, ECSCR, EEF1A2, EFEMP1, EFHC2, EFNA4, EFNB2, EGFLAM, ELAVL3, ELFN2, ELMO1, EMB, EME1, EME2, EMID1, EML6, ENDOG, ENO4, ENTREP1, EPAS1, EPB41L2, EPB41L4B, EPHA10, EPHA7, EPHA8, EPHX1, EPPK1, ERBB3, ERMN, ESM1, ESPL1, ESRRG, ETFB, ETNPPL, ETS1, EVC2, EVX1, EVX2, F2RL1, F5, FABP6, FAIM2, FAM110C, FAM111B, FAM124B, FAM153A, FAM181A, FAM184A, FAM20C, FAM216B, FAM43A, FAM81B, FAM89A, FANCA, FAP, FBLN5, FBXL16, FBXO41, FBXO5, FES, FEZF1, FGF14, FGF18, FGF8, FHDC1, FHIP1A, FHL2, FIBCD1, FIGNL2, FILIP1, FKBP5, FLRT1, FLT4, FNDC1, FOLR1, FOXI2, FOXM1, FRAS1, FRMPD2, FRMPD3, FRRS1L, FSTL4, FUCA1, FZD1, FZD4, FZD8, GABBR2, GABRA1, GABRA2, GABRA3, GABRA5, GABRB2, GABRB3, GAD1, GALNT10, GALNT14, GALNT17, GALNT5, GARNL3, GAS1, GAS2L2, GBGT1, GBX2, GCNT1, GDAP1L1, GEM, GEN1, GFAP, GFOD1, GINS2, GINS4, GJA1, GJA4, GJA5, GLI2, GLI3, GLRA2, GLS2, GMNN, GNA14, GNG11, GNG4, GOLGA6A, GOLGA6D, GOLGA7B, GP1BB, GPAT3, GPC4, GPM6A, GPNMB, GPR12, GPR26, GPR50, GPR85, GPRIN3, GRAMD2B, GREB1, GRIA1, GRIA2, GRIK3, GRIN1, GRIN2B, GRIN2D, GRIN3A, GRM1, GRM5, GRM8, GSTA3, GUCY1A2, GYG2, H1-0, HAND1, HAPLN1, HAS2, HCN2, HEG1, HELLS, HERC3, HERC5, HERC6, HES1, HEY2, HEYL, HK2, HMGA1, HMMR, HNRNPA1, HOATZ, HOPX, HOXA3, HOXA4, HOXA5, HOXB5, HOXC4, HOXD3, HPCAL4, HPGD, HS3ST5, HS6ST3, HSF4, HSPA4L, HTR1A, HTR1E, HTR2A, HTR2C, ICAM5, IDS, IER3, IFI30, IFI35, IFI44, IFI44L, IFITM10, IGDCC3, IGF1, IGF2BP1, IGFBP7, IGSF21, IL17RD, IL1R1, IL5RA, INAVA, ING3, INPP4B, INSC, INSIG1, INSYN2A, IQGAP3, IQSEC2, IRAG1, ISL1, ISLR, ISM2, ITGA3, ITGA4, ITGB4, ITIH5, ITLN2, ITPR1, JADE2, JAG1, JAKMIP1, JAKMIP3, JAZF1, JPH4, KANK4, KAZN, KCNA5, KCNC2, KCND3, KCNE2, KCNF1, KCNH5, KCNIP1, KCNJ13, KCNJ6, KCNJ9, KCNK1, KCNK13, KCNK5, KCNMA1, KCTD16, KCTD8, KIAA0319, KIAA0513, KIAA1755, KIF12, KIF15, KIF18B, KIF1A, KIF21B, KIF26B, KIF4A, KIFC1, KIFC3, KL, KLHL1, KLHL14, KRT19, L1TD1, LAMA1, LAMA2, LAMA3, LAMB1, LAMP5, LAYN, LBX1, LCTL, LDB2, LDLRAD4, LEF1, LEPR, LFNG, LGR5, LHFPL4, LHX5, LIN28A, LIN28B, LINGO1, LIX1, LMO1, LMTK3, LOC102725191, LONRF2, LOX, LOXHD1, LPIN3, LRFN2, LRP2BP, LRRC23, LRRC43, LRRC46, LRRC7, LRRC71, LRRC73, LRRC9, LRRK2, LRRTM2, LRTM2, LTBP3, LYN, LYST, MAB21L2, MAK, MAMDC2, MANEAL, MAP1LC3C, MAP3K19, MAP3K21, MAPT, MARCHF10, MARCHF4, MARK1, MATK, MATN2, MCM10, MCM2, MCM3, MCM5, MCM8, MECOM, MED12L, MEGF10, MEGF11, MEIS1, MEIS2, MEST, METAP1D, MFAP4, MFRP, MFSD6, MGAT5B, MGP, MICA, MICAL2, MID2, MITF, MLF1, MMP10, MMP24, MMRN1, MMRN2, MPC1, MPZ, MS4A8, MT3, MTARC2, MTURN, MUC12, MUSK, MXD1, MYBL1, MYO10, MYO1B, MYO3B, MYOF, MYRIP, MYT1L, N4BP2L1, NACC2, NANOS1, NAP1L1, NASP, NAT1, NAV1, NCAM1, NCAM2, NCAN, NCAPH, NCKAP5, NCS1, NDNF, NDRG1, NDST4, NECAB2, NEDD1, NEGR1, NETO1, NEURL1, NEUROD1, NEUROD2, NEUROD4, NEUROD6, NEUROG1, NFIA, NFIB, NFIC, NFIX, NGEF, NIPAL3, NLGN4Y, NMNAT2, NOL3, NPAS2, NPPA, NPR2, NPTXR, NPY1R, NPY5R, NR6A1, NRAP, NRARP, NRSN1, NRXN1, NRXN2, NSG1, NSG2, NTNG1, NTNG2, NTRK2, NTRK3, NTSR1, NUAK1, NUAK2, NWD1, NXPH2, NXPH4, NYAP2, ODAD1, OGDHL, OGN, OLFM1, OLFM2, OLFM3, OMG, OPN3, OPTN, ORC1, OSBP2, OTX1, PACSIN1, PALMD, PANX2, PARP14, PARPBP, PAX2, PAX6, PCDH15, PCDHAC2, PCP4, PCSK1N, PCSK6, PCTP, PCYT1B, PDE11A, PDE3B, PDGFRA, PDGFRB, PDK1, PDLIM3, PDZRN3, PDZRN4, PEA15, PFKP, PGBD5, PHLDB2, PHOX2B, PI15, PID1, PIF1, PIK3R1, PIK3R5, PIM2, PINK1, PIP5K1B, PITPNM3, PIWIL2, PKHD1L1, PKLR, PKN3, PLAAT5, PLAUR, PLD5, PLEKHH1, PLEKHH2, PLIN2, PLIN4, PLIN5, PLP1, PLP2, PLPPR2, PLPPR5, PLVAP, PLXNA2, PLXNA4, PMCH, PMEL, PNPLA3, PODN, POLD1, POLQ, POMC, POU6F1, PPFIA2, PPM1K, PPP1R13B, PPP1R14C, PPP1R16B, PPP1R1B, PPP2R1B, PPP2R2B, PPP2R2C, PPP3CC, PRDM8, PREX2, PRKCA, PRKCB, PRLHR, PRLR, PRND, PRNP, PROM1, PRR29, PRSS35, PRTG, PSD, PSD2, PSMB8, PTGDS, PTGER3, PTGIS, PTGR1, PTHLH, PTK2B, PTPN3, PTPRC, PTPRT, PXK, RAB11FIP4, RAB11FIP5, RAB38, RAB3A, RAB3B, RAB3C, RAB3GAP2, RAB6B, RABGAP1L, RAD51, RALGPS1, RAMP2, RAP1GAP, RASAL1, RASD2, RASGRF1, RASGRF2, RASL12, RBFOX3, RBPMS, RCC1, REC8, RECQL4, REEP1, RFC3, RFC4, RFPL2, RGMB, RGS10, RGS22, RGS6, RGS7, RGS8, RGS9BP, RHPN2, RIMBP2, RMI2, RNF175, ROPN1L, RORA, RPE65, RPH3A, RRAD, RRAGD, RSPH1, RSPH10B, RSPH10B2, RSPH9, RSPO1, RTKN, RTN1, RUBCNL, RUNDC3B, RUSC2, RYR2, S100A10, S1PR1, SALL4, SAMHD1, SAXO4, SCAMP1, SCARF2, SCIN, SCLY, SCN2A, SCN3B, SCRG1, SCRT1, SCRT2, SCUBE3, SEC14L2, SEC31B, SEL1L3, SELENBP1, SEMA4A, SEMA5A, SEPTIN5, SERINC5, SERPINA5, SERPINB9, SERPINF1, SERTM1, SEZ6, SEZ6L2, SFRP2, SFRP5, SFXN3, SGIP1, SGK3, SGMS2, SH3BP5, SH3GL3, SH3KBP1, SHANK2, SHFL, SHISA3, SHISA6, SHISA7, SHISAL1, SIAE, SIAH2, SIAH3, SIX1, SKOR1, SLC13A2, SLC13A4, SLC16A10, SLC16A12, SLC17A8, SLC1A1, SLC1A2, SLC1A3, SLC20A2, SLC23A2, SLC24A4, SLC25A24, SLC26A7, SLC27A2, SLC28A3, SLC30A10, SLC32A1, SLC39A12, SLC41A2, SLC43A3, SLC45A3, SLC46A3, SLC4A10, SLC4A5, SLC5A3, SLC6A1, SLC6A11, SLC6A15, SLC6A20, SLC6A5, SLC7A14, SLC7A6, SLC7A8, SLC8A1, SLC8A2, SLCO1B3, SLCO3A1, SLFN12, SLFN13, SLIT1, SMAD9, SMARCA2, SMC4, SMIM18, SMIM43, SMOC2, SMPD3, SMYD2, SNAP91, SNCAIP, SNCB, SNTB1, SNTG1, SOD3, SORCS1, SOSTDC1, SOX1, SOX10, SOX21, SOX3, SOX6, SPAG5, SPAG6, SPAG8, SPARCL1, SPATA18, SPATS2L, SPEF1, SPHK1, SPHKAP, SPMIP6, SPNS2, SPOCK2, SPOCK3, SPP1, SPRY1, SPRYD3, SPTB, SRBD1, SRCIN1, SRPX2, SSC4D, SSPN, SSTR1, SSTR2, STAT6, STC1, STIM2, STING1, STK26, STK39, STMND1, STOML3, STUM, STXBP1, SUSD2, SYK, SYN1, SYN2, SYN3, SYNDIG1, SYNE1, SYNGR3, SYNPO2, SYT12, SYT13, SYT14, SYT16, SYT3, SYTL3, TAC3, TACC3, TACR1, TACR3, TANC2, TAP1, TCIRG1, TEAD2, TEDC2, TEKT1, TEKT4, TENM1, TERF2IP, TERT, TEX2, TFPI, TGFB2, TGIF1, THRA, THSD4, THSD7B, TIE1, TIMELESS, TK1, TLE2, TLL1, TMCC3, TMEM108, TMEM117, TMEM130, TMEM132B, TMEM132D, TMEM163, TMEM231, TMEM271, TMEM51, TMEM59L, TMEM63C, TMEM72, TMEM74B, TMEM92, TMPRSS15, TMPRSS7, TMT1A, TMTC1, TMTC2, TNFRSF11B, TNFRSF1B, TNR, TOGARAM2, TONSL, TOP2A, TP53I3, TPBG, TPPP, TRABD2B, TRAIP, TRDMT1, TREM1, TRH, TRIM22, TRIM24, TRIM6, TRIM61, TRIM67, TRIM71, TROAP, TRPC3, TRPC5, TRPC6, TRPM3, TRPV3, TRPV4, TSGA10IP, TSHZ1, TSHZ2, TSPAN7, TTC29, TTC9B, TTLL10, TTR, TUBA4B, TUNAR, UBE2C, UBE2QL1, UBE3D, UGT2A1, UGT3A1, UHRF1, UNC5A, UNC5D, USP44, VASH2, VAT1L, VEGFA, VIM, VRK2, VSIG1, VSNL1, VSTM2A, VSTM2L, VWA3A, VWA3B, VWA5B1, WBP2, WDHD1, WDR38, WDR47, WDR91, WFIKKN1, WFIKKN2, WHRN, WIF1, WNT7B, WNT8B, WSCD2, WWC1, ZBBX, ZBTB16, ZCCHC12, ZDHHC22, ZFP36L1, ZFP42, ZFPM2, ZFYVE16, ZFYVE28, ZMYND10, ZNF107, ZNF25, ZNF367, ZNF474, ZNF483, ZNF540, ZNF90, ZNF93, ZWINT

Column: 41398_2022_2279_MOESM2_ESM.xlsx-MGO_D40vs18-Unnamed_2; 41398_2022_2279_MOESM2_ESM.xlsx-MGO_D40vs18-Unnamed_3
Caption: Supplementary table 1
Genes (1225): AASS, ABCA4, ABCA5, ABCB1, ABCB4, ABCC2, ABCG1, ABHD2, ABI3BP, ABLIM2, ABLIM3, ABTB2, ABTB3, ACKR3, ACSF2, ACSL1, ACSL6, ACTA1, ACTC1, ACTL6B, ADAM11, ADAMTS15, ADAMTS17, ADAMTS18, ADCY1, ADCY5, ADCY8, ADCY9, ADCYAP1R1, ADGB, ADGRB1, ADGRG2, ADGRL4, ADRA2A, ADRA2B, AFAP1L1, AFAP1L2, AFF2, AGAP2, AHSG, AIF1L, AIFM3, AJAP1, AK7, AKAP14, AKR1C2, ALDH1A1, ALDOA, ALDOC, ALOX15, ALPK3, ALPL, AMER2, ANKDD1B, ANKRD24, ANKRD34A, ANKRD34B, ANKRD37, ANKRD66, ANKS1B, ANXA4, AOPEP, APBA1, APOA1, APOB, APOL4, AQP1, ARFGEF3, ARHGAP10, ARHGEF35, ARHGEF39, ARMC3, ARPP21, ARRDC4, ARSL, ASIC2, ASIC4, ASPN, ASXL3, ATP11C, ATP13A5, ATP1B2, ATP2B2, ATP6V1C2, ATP6V1G2, ATP8A2, ATXN1, AURKB, B3GALT1, B3GAT2, B4GALNT1, BAIAP3, BARD1, BARHL1, BBC3, BCAR3, BCAS1, BCAS4, BCL11B, BCL6B, BEGAIN, BEND3, BEX2, BEX5, BHLHE40, BICDL1, BLM, BLNK, BORA, BRINP1, BRINP3, BTC, C11orf87, C16orf82, C18orf54, C19orf84, C1QL1, C1QL4, C1QTNF5, C1S, C1orf94, C2CD2L, C2orf80, C4B, C5AR1, C6orf141, C7, C7orf57, C8orf34, CA12, CA2, CA3, CA4, CABCOCO1, CACNA1B, CACNA1I, CACNA2D4, CACNB2, CACNG8, CADM3, CALB2, CALN1, CALY, CAMK1D, CAMK2B, CAMK2N2, CAMK4, CAPN3, CAPN6, CAPSL, CATIP, CBFA2T3, CBLN2, CBX2, CCDC150, CCDC152, CCDC170, CCDC190, CCDC60, CCDC9B, CCKAR, CCNA1, CCNE2, CCNJ, CCNJL, CCPG1, CD164L2, CD302, CD44, CD55, CD74, CD93, CDC25A, CDC6, CDCA2, CDCA5, CDCA8, CDH12, CDH13, CDH2, CDH20, CDH22, CDH5, CDH6, CDHR1, CDHR4, CDHR5, CDK5R1, CDKN1A, CDR2, CDS1, CELF4, CELF6, CEMIP2, CENPN, CENPU, CENPW, CFAP100, CFAP107, CFAP144, CFAP157, CFAP161, CFAP263, CFAP276, CFAP299, CFAP45, CFAP52, CFAP73, CFAP74, CFAP90, CFAP95, CFAP96, CFAP99, CFI, CGAS, CGNL1, CHAF1A, CHD5, CHEK1, CHGA, CHL1, CHPF, CHRAC1, CHRM3, CHST11, CHST9, CIB1, CIBAR2, CIMAP1B, CIMAP3, CIMIP1, CIMIP2B, CIMIP5, CIMIP6, CIP2A, CKMT1A, CKMT1B, CLDN19, CLDN2, CLDN23, CLDN5, CLEC18C, CLIC6, CLN6, CLSPN, CLSTN2, CLVS2, CLXN, CLYBL, CMTM3, CNTN2, CNTNAP3, CNTNAP3B, CNTNAP4, COBLL1, COL11A1, COL12A1, COL14A1, COL21A1, COL22A1, COL24A1, COL4A3, COL4A6, COL7A1, CORIN, CORO2B, COXFA4L2, CP, CPA4, CPEB1, CPEB2, CPLX2, CPNE5, CPS1, CPXM2, CREBRF, CRH, CRLF1, CROCC2, CROT, CRYAB, CSMD1, CSMD2, CTBS, CTIF, CTSZ, CTXND1, CUBN, CXCL14, CXCL16, CYBA, CYP26B1, CYYR1, DAAM2, DAW1, DBF4B, DCAF12L1, DCDC2, DCX, DDAH1, DDIAS, DDIT4L, DDN, DDX25, DDX60L, DEPDC1B, DGCR6, DGKE, DHRS3, DIPK1C, DIRAS2, DISP2, DKK2, DKK3, DLEC1, DLGAP3, DLK1, DLL1, DMBX1, DMD, DMRTA1, DNAAF1, DNAH12, DNAH3, DNAH5, DNAH6, DNAH9, DNAI2, DNAI3, DNAJC6, DNHD1, DNM3, DOCK3, DOCK4, DOK3, DOK5, DOK6, DPP6, DPPA2, DPPA4, DRC1, DRC12, DRD1, DSC2, DSCAM, DSCAML1, DSCC1, DTL, DYNLT5, E2F1, ECEL1, ECM2, ECSCR, EEF1A2, EFEMP1, EFHC2, EFNA4, EFNB2, EGFLAM, ELAVL3, ELFN2, ELMO1, EMB, EME1, EME2, EMID1, EML6, ENDOG, ENO4, ENTREP1, EPAS1, EPB41L2, EPB41L4B, EPHA10, EPHA7, EPHA8, EPHX1, EPPK1, ERBB3, ERMN, ESM1, ESPL1, ESRRG, ETFB, ETNPPL, ETS1, EVC2, EVX1, EVX2, F2RL1, F5, FABP6, FAIM2, FAM110C, FAM111B, FAM124B, FAM153A, FAM181A, FAM184A, FAM20C, FAM216B, FAM43A, FAM81B, FAM89A, FANCA, FAP, FBLN5, FBXL16, FBXO41, FBXO5, FES, FEZF1, FGF14, FGF18, FGF8, FHDC1, FHIP1A, FHL2, FIBCD1, FIGNL2, FILIP1, FKBP5, FLRT1, FLT4, FNDC1, FOLR1, FOXI2, FOXM1, FRAS1, FRMPD2, FRMPD3, FRRS1L, FSTL4, FUCA1, FZD1, FZD4, FZD8, GABBR2, GABRA1, GABRA2, GABRA3, GABRA5, GABRB2, GABRB3, GAD1, GALNT10, GALNT14, GALNT17, GALNT5, GARNL3, GAS1, GAS2L2, GBGT1, GBX2, GCNT1, GDAP1L1, GEM, GEN1, GFAP, GFOD1, GINS2, GINS4, GJA1, GJA4, GJA5, GLI2, GLI3, GLRA2, GLS2, GMNN, GNA14, GNG11, GNG4, GOLGA6A, GOLGA6D, GOLGA7B, GP1BB, GPAT3, GPC4, GPM6A, GPNMB, GPR12, GPR26, GPR50, GPR85, GPRIN3, GRAMD2B, GREB1, GRIA1, GRIA2, GRIK3, GRIN1, GRIN2B, GRIN2D, GRIN3A, GRM1, GRM5, GRM8, GSTA3, GUCY1A2, GYG2, H1-0, HAND1, HAPLN1, HAS2, HCN2, HEG1, HELLS, HERC3, HERC5, HERC6, HES1, HEY2, HEYL, HK2, HMGA1, HMMR, HNRNPA1, HOATZ, HOPX, HOXA3, HOXA4, HOXA5, HOXB5, HOXC4, HOXD3, HPCAL4, HPGD, HS3ST5, HS6ST3, HSF4, HSPA4L, HTR1A, HTR1E, HTR2A, HTR2C, ICAM5, IDS, IER3, IFI30, IFI35, IFI44, IFI44L, IFITM10, IGDCC3, IGF1, IGF2BP1, IGFBP7, IGSF21, IL17RD, IL1R1, IL5RA, INAVA, ING3, INPP4B, INSC, INSIG1, INSYN2A, IQGAP3, IQSEC2, IRAG1, ISL1, ISLR, ISM2, ITGA3, ITGA4, ITGB4, ITIH5, ITLN2, ITPR1, JADE2, JAG1, JAKMIP1, JAKMIP3, JAZF1, JPH4, KANK4, KAZN, KCNA5, KCNC2, KCND3, KCNE2, KCNF1, KCNH5, KCNIP1, KCNJ13, KCNJ6, KCNJ9, KCNK1, KCNK13, KCNK5, KCNMA1, KCTD16, KCTD8, KIAA0319, KIAA0513, KIAA1755, KIF12, KIF15, KIF18B, KIF1A, KIF21B, KIF26B, KIF4A, KIFC1, KIFC3, KL, KLHL1, KLHL14, KRT19, L1TD1, LAMA1, LAMA2, LAMA3, LAMB1, LAMP5, LAYN, LBX1, LCTL, LDB2, LDLRAD4, LEF1, LEPR, LFNG, LGR5, LHFPL4, LHX5, LIN28A, LIN28B, LINGO1, LIX1, LMO1, LMTK3, LONRF2, LOX, LOXHD1, LPIN3, LRFN2, LRP2BP, LRRC23, LRRC43, LRRC46, LRRC7, LRRC71, LRRC73, LRRC9, LRRK2, LRRTM2, LRTM2, LTBP3, LYN, LYST, MAB21L2, MAK, MAMDC2, MANEAL, MAP1LC3C, MAP3K19, MAP3K21, MAPT, MARK1, MATK, MATN2, MCM10, MCM2, MCM3, MCM5, MCM8, MECOM, MED12L, MEGF10, MEGF11, MEIS1, MEIS2, MEST, METAP1D, MFAP4, MFRP, MFSD6, MGAT5B, MGP, MICA, MICAL2, MID2, MITF, MLF1, MMP10, MMP24, MMRN1, MMRN2, MPC1, MPZ, MS4A8, MT3, MTURN, MUC12, MUSK, MXD1, MYBL1, MYO10, MYO1B, MYO3B, MYOF, MYRIP, MYT1L, N4BP2L1, NACC2, NANOS1, NAP1L1, NASP, NAT1, NAV1, NCAM1, NCAM2, NCAN, NCAPH, NCKAP5, NCS1, NDNF, NDRG1, NDST4, NECAB2, NEDD1, NEGR1, NETO1, NEURL1, NEUROD1, NEUROD2, NEUROD4, NEUROD6, NEUROG1, NFIA, NFIB, NFIC, NFIX, NGEF, NIPAL3, NLGN4Y, NMNAT2, NOL3, NPAS2, NPPA, NPR2, NPTXR, NPY1R, NPY5R, NR6A1, NRAP, NRARP, NRSN1, NRXN1, NRXN2, NSG1, NSG2, NTNG1, NTNG2, NTRK2, NTRK3, NTSR1, NUAK1, NUAK2, NWD1, NXPH2, NXPH4, NYAP2, ODAD1, OGDHL, OGN, OLFM1, OLFM2, OLFM3, OMG, OPN3, OPTN, ORC1, OSBP2, OTX1, PACSIN1, PAK6, PALMD, PANX2, PARP14, PARPBP, PAX2, PAX6, PCDH15, PCDHAC2, PCP4, PCSK1N, PCSK6, PCTP, PCYT1B, PDE10A, PDE11A, PDE3B, PDGFRA, PDGFRB, PDK1, PDLIM3, PDZRN3, PDZRN4, PEA15, PFKP, PGBD5, PHLDB2, PHOX2B, PI15, PID1, PIF1, PIK3R1, PIK3R5, PIM2, PINK1, PIP5K1B, PITPNM3, PIWIL2, PKHD1L1, PKLR, PKN3, PLAAT5, PLAUR, PLD5, PLEKHH1, PLEKHH2, PLIN2, PLIN4, PLIN5, PLP1, PLP2, PLPPR2, PLPPR5, PLVAP, PLXNA2, PLXNA4, PMCH, PMEL, PNPLA3, PODN, POLD1, POLQ, POMC, POU6F1, PPFIA2, PPM1K, PPP1R13B, PPP1R14C, PPP1R16B, PPP1R1B, PPP2R1B, PPP2R2B, PPP2R2C, PPP3CC, PRDM8, PREX2, PRKCA, PRKCB, PRLHR, PRLR, PRND, PRNP, PROM1, PRR29, PRSS35, PRTG, PSD, PSD2, PSMB8, PTGDS, PTGER3, PTGIS, PTGR1, PTHLH, PTK2B, PTPN3, PTPRC, PTPRT, PXK, RAB11FIP4, RAB11FIP5, RAB38, RAB3A, RAB3B, RAB3C, RAB3GAP2, RAB6B, RABGAP1L, RAD51, RALGPS1, RAMP2, RAP1GAP, RASAL1, RASD2, RASGRF1, RASGRF2, RASL12, RBFOX3, RBPMS, RCC1, REC8, RECQL4, REEP1, RFC3, RFC4, RFPL2, RGMB, RGS10, RGS22, RGS6, RGS7, RGS8, RGS9BP, RHPN2, RIMBP2, RMI2, RNF175, ROPN1L, RORA, RPE65, RPH3A, RRAD, RRAGD, RSPH1, RSPH10B, RSPH10B2, RSPH9, RSPO1, RTKN, RTN1, RUBCNL, RUNDC3B, RUSC2, RYR2, S100A10, S1PR1, SALL4, SAMHD1, SAXO4, SCAMP1, SCARF2, SCIN, SCLY, SCN2A, SCN3B, SCRG1, SCRT1, SCRT2, SCUBE3, SEC14L2, SEC31B, SEL1L3, SELENBP1, SEMA4A, SEMA5A, SERINC5, SERPINA5, SERPINB9, SERPINF1, SERTM1, SEZ6, SEZ6L2, SFRP2, SFRP5, SFXN3, SGIP1, SGK3, SGMS2, SH3BP5, SH3GL3, SH3KBP1, SHANK2, SHFL, SHISA3, SHISA6, SHISA7, SHISAL1, SIAE, SIAH2, SIAH3, SIX1, SKOR1, SLC13A2, SLC13A4, SLC16A10, SLC16A12, SLC17A8, SLC1A1, SLC1A2, SLC1A3, SLC20A2, SLC23A2, SLC24A4, SLC25A24, SLC26A7, SLC27A2, SLC28A3, SLC30A10, SLC32A1, SLC39A12, SLC41A2, SLC43A3, SLC45A3, SLC46A3, SLC4A10, SLC4A5, SLC5A3, SLC6A1, SLC6A11, SLC6A15, SLC6A20, SLC6A5, SLC7A14, SLC7A6, SLC7A8, SLC8A1, SLC8A2, SLCO1B3, SLCO3A1, SLFN12, SLFN13, SLIT1, SMAD9, SMARCA2, SMC4, SMIM18, SMIM43, SMOC2, SMPD3, SMYD2, SNAP91, SNCAIP, SNCB, SNTB1, SNTG1, SOD3, SORCS1, SOSTDC1, SOX1, SOX10, SOX21, SOX3, SOX6, SPAG5, SPAG6, SPAG8, SPARCL1, SPATA18, SPATS2L, SPEF1, SPHK1, SPHKAP, SPMIP6, SPNS2, SPOCK2, SPOCK3, SPP1, SPRY1, SPRYD3, SPTB, SRBD1, SRCIN1, SRPX2, SSC4D, SSPN, SSTR1, SSTR2, STAT6, STC1, STIM2, STING1, STK26, STK39, STMND1, STOML3, STUM, STXBP1, SUSD2, SYK, SYN1, SYN2, SYN3, SYNDIG1, SYNE1, SYNGR3, SYNPO2, SYT12, SYT13, SYT14, SYT16, SYT3, SYTL3, TAC3, TACC3, TACR1, TACR3, TANC2, TAP1, TCIRG1, TEAD2, TEDC2, TEKT1, TEKT4, TENM1, TERF2IP, TERT, TEX2, TFPI, TGFB2, TGIF1, THRA, THSD4, THSD7B, TIE1, TIMELESS, TK1, TLE2, TLL1, TMCC3, TMEM108, TMEM117, TMEM130, TMEM132B, TMEM132D, TMEM163, TMEM231, TMEM51, TMEM59L, TMEM63C, TMEM72, TMEM74B, TMEM92, TMPRSS15, TMPRSS7, TMT1A, TMTC1, TMTC2, TNFRSF11B, TNFRSF1B, TNR, TOGARAM2, TONSL, TOP2A, TP53I3, TPBG, TPPP, TRABD2B, TRAIP, TRDMT1, TREM1, TRH, TRIM22, TRIM24, TRIM6, TRIM61, TRIM67, TRIM71, TROAP, TRPC3, TRPC5, TRPC6, TRPM3, TRPV3, TRPV4, TSGA10IP, TSHZ1, TSHZ2, TSPAN7, TTC29, TTC9B, TTLL10, TTR, TUBA4B, TUNAR, UBE2C, UBE2QL1, UBE3D, UGT2A1, UGT3A1, UHRF1, UNC5A, UNC5D, USP44, VASH2, VAT1L, VEGFA, VIM, VRK2, VSIG1, VSNL1, VSTM2A, VSTM2L, VWA3A, VWA3B, VWA5B1, WBP2, WDHD1, WDR38, WDR47, WDR91, WFIKKN1, WFIKKN2, WHRN, WIF1, WNT7B, WNT8B, WSCD2, WWC1, ZBBX, ZBTB16, ZCCHC12, ZDHHC22, ZFP36L1, ZFP42, ZFPM2, ZFYVE16, ZFYVE28, ZMYND10, ZNF107, ZNF25, ZNF367, ZNF474, ZNF483, ZNF540, ZNF90, ZNF93, ZWINT

Column: 41398_2022_2279_MOESM2_ESM.xlsx-MGO_D60vs40-Unnamed_1; 41398_2022_2279_MOESM2_ESM.xlsx-MGO_D60vs40-Unnamed_2; 41398_2022_2279_MOESM2_ESM.xlsx-MGO_D60vs40-Unnamed_3
Caption: Supplementary table 1
Genes (45): ADAMTS16, AQP4, BBOX1, C4A, C4B, CA9, CLEC19A, CP, DGKK, DNHD1, ELN, F5, FBXO32, FEZF1, FGF1, GFAP, GPR37, HMGCS2, HOXB6, HSPA1A, IFI44L, IFI6, IGDCC3, IGF2BP1, IGFBP7, ITGB4, LDLR, LIN28B, MLIP, NFIB, NFIX, NWD1, OAS1, OAS2, P2RX3, PDE1C, PLA2G3, PLXDC1, PRSS12, SALL4, SCD, SEL1L3, SERTM2, SLC16A12, TMPRSS15
